Paper: PMC9795030
Gene lists read by software from the paper's tables and supplementary files (Rummagene). Names were converted to human gene symbols, whatever the organism studied; row order is not kept.

Column: Table_1.xls-Supplementary_Table_S6-Unnamed_1
Caption: and 1,800 downregulated DEGs, respectively (Padj ≤ 0.05, |log2FC| ≥ 1; Figure 1B ; **Tables S1-3**)  Click here for additional data file
Genes (53): CCL2 CCL20 CCL23 CCL28 CCL3 CCL3L1 CCL4 CCL4L2 CCL5 CXCL1 CXCL10 CXCL16 CXCL2 CXCL3 CXCL5 CXCL6 CXCL8 CXCL9 EBI3 IFNG IL10 IL12A IL15 IL16 IL18 IL18BP IL1B IL1RN IL23A IL24 IL27 IL32 IL34 IL4 IL4I1 IL6 IL6ST IL7 ILF2 ILF3 TNF TNFSF10 TNFSF11 TNFSF12 TNFSF13 TNFSF13B TNFSF14 TNFSF15 TNFSF4 TNFSF8 TNFSF9 XCL1 XCL2
